Paper: PMC5896562 (part 26 of 67)
Gene lists read by software from the paper's tables and supplementary files (Rummagene). Names were converted to human gene symbols, whatever the organism studied; row order is not kept.

Column: NIHMS882515-supplement-Supp_Table_4.xlsx-GSEA_Genesets_Analyzed-TOMM7
Caption: to annotate differentially enriched biological pathways (Fig. 2b, c, Extended Data Fig. 4, and **Supplementary Table 4a–f**)
Genes (1350): AADAT, AATF, ABCA2, ABCA3, ABCB7, ABCE1, ABL1, ABR, ACAA1, ACADS, ACAN, ACKR3, ACO2, ACOT1, ACOT7, ACOT9, ACOX1, ACSL1, ACTR2, ACVR1, ACVR1B, ADAM12, ADAM23, ADAMTS9, ADAR, ADCY3, ADM, ADORA2B, AFF1, AGPS, AHCY, AHCYL2, AHI1, AHNAK2, AIDA, AK3, ALAS1, ALDH4A1, ALDH5A1, ALG10, AMBRA1, AMD1, ANAPC15, ANAPC2, ANG, ANGPT1, ANKRA2, ANKRD11, ANKS6, ANP32E, ANXA1, ANXA4, AP1S1, AP3S1, AP3S2, APBB2, APIP, APOBEC3G, APOE, ARAF, ARFGAP1, ARFGAP3, ARFGEF2, ARHGAP20, ARID5B, ARIH1, ARL13B, ARL2BP, ARL4A, ARL5B, ARL6IP1, ARMC8, ARRB1, ARSA, ARSI, ASNS, ASPH, ATF1, ATF2, ATF3, ATF4, ATF7IP, ATG101, ATL3, ATP5F1A, ATP5F1D, ATP5PB, ATP6V0B, ATP6V0C, ATP6V0E1, ATP6V1F, ATP7A, ATXN1, AUH, AUP1, AURKA, AURKB, AVL9, B2M, B4GALNT4, B4GALT4, BACE1, BAD, BATF3, BAZ1A, BAZ2A, BBX, BCAP29, BCAP31, BCAT1, BCKDK, BCL10, BCL6, BEX2, BEX3, BICD1, BICD2, BIRC2, BIRC5, BLOC1S6, BLVRB, BMI1, BMP1, BMP2, BMP6, BMPR1B, BNIP1, BNIP3, BRD2, BTG1, BTG3, BUB1B, C2, C3orf70, C4orf46, C5, C5orf15, C7orf25, CA2, CALCOCO2, CALD1, CALM3, CALR, CAMK2D, CAMKK2, CANT1, CAPN5, CAPS, CASP3, CASP6, CASP9, CAV2, CBX3, CBX5, CBX7, CCDC62, CCDC85B, CCDC88A, CCN2, CCND1, CCNF, CCNG2, CCSAP, CD59, CD9, CDC23, CDC25A, CDC37, CDC40, CDC42, CDC42EP1, CDC45, CDC73, CDCA8, CDIP1, CDK1, CDK12, CDK18, CDK2AP1, CDK4, CDK6, CDK7, CDKL1, CDKN1A, CDKN1C, CDKN2A, CDKN3, CDR2L, CEBPG, CELF1, CENPH, CENPI, CENPL, CENPU, CEP135, CEP70, CFDP1, CHAF1A, CHAF1B, CHDH, CHEK2, CHMP1A, CHN1, CHRAC1, CHRDL1, CHST11, CHST15, CIAO1, CINP, CITED2, CIZ1, CKAP2, CKS2, CLCN4, CLDN7, CLIC1, CLIP4, CLK1, CLMN, CLN5, CLN8, CLOCK, CLTB, CMPK1, CNOT12, COG3, COIL, COL12A1, COL15A1, COL27A1, COL2A1, COL5A2, COQ8A, COQ9, COX18, CPD, CPS1, CPT1A, CPT2, CPVL, CRABP2, CRADD, CREB3L2, CRIM1, CRK, CRYBB2, CSE1L, CSRP1, CSTF1, CSTF2T, CTCF, CTDP1, CTNNA3, CTSB, CTSL, CUL1, CUL4A, CWC25, CX3CL1, CXCR4, CYB5R2, CYBB, CYBC1, CYBRD1, CYCS, CYP1B1, CYP2J2, CYRIB, DAG1, DAXX, DBI, DBN1, DBP, DCAKD, DCBLD2, DCK, DCPH1, DCT, DCTD, DCTN1, DCXR, DDAH2, DDX17, DDX39A, DELE1, DENND2D, DGCR8, DGKD, DGKG, DGKI, DHCR24, DHCR7, DHRS2, DHRS4, DHX15, DHX9, DICER1, DKK3, DLC1, DLGAP5, DNAJB11, DNAJB9, DNAJC10, DNAJC2, DNAJC24, DNALI1, DNTTIP2, DOCK5, DOCK6, DOCK9, DOK1, DOK5, DPP3, DST, DSTN, DTNA, DUSP14, DUSP16, DUSP5, DUT, DVL3, DYNC1H1, DYNLL1, E2F3, E2F5, EBNA1BP2, ECHS1, ECSIT, EDARADD, EDIL3, EDNRB, EEA1, EEF1E1, EGLN3, EGR1, EHBP1L1, EHF, EI24, EIF1, EIF2A, EIF2AK2, EIF2B1, EIF2B5, EIF3E, EIF3F, EIF3J, EIF4A3, EIF4EBP1, EIF5A, EIF5B, EIF6, ELF1, ELMO1, ELOVL1, ELOVL5, ELOVL7, ELP5, EMC1, EMC10, EML4, EMP3, ENAH, ENDOD1, ENG, ENO1, ENPP1, ENPP2, EP300, EPHB3, EPHX1, EPM2A, ERAL1, ERBB2, ERBB3, ERO1A, ERRFI1, ESPL1, ESRRA, ETFBKMT, ETFDH, ETV1, ETV4, EXOC5, EXPH5, EZR, FAAH, FABP6, FADD, FAM114A2, FAM171A1, FAM185A, FANCD2, FARSA, FASTKD1, FBRS, FBRSL1, FBXO11, FBXO28, FDPS, FERRY3, FGD1, FGD4, FGD6, FGF13, FGF7, FGFR3, FHOD3, FJX1, FKBP7, FLNA, FLT3LG, FNBP1L, FOS, FOXD3, FOXM1, FPGS, FRMD4B, FRYL, FSTL1, FTH1, FURIN, FUT9, FYB1, FZD7, GAA, GAB2, GABRB3, GADD45B, GALNT12, GALNT2, GAS7, GATD3, GBA1, GCA, GCDH, GCH1, GCSH, GGA3, GGH, GHITM, GID8, GIMAP2, GIMAP5, GINS1, GLB1, GLOD4, GMCL2, GMFB, GNAI1, GNAL, GNAS, GNB3, GNB4, GOLGA1, GOLGA4, GOPC, GOSR2, GOT2, GPR19, GPR52, GPX3, GREB1, GRINA, GRPEL1, GSK3A, GSTM2, GTF2H1, GTF2H4, GTPBP2, GTSE1, GYS1, H2AC6, H2AX, H2BC9, H4C3, H4C8, HABP4, HAGHL, HAUS1, HAUS2, HAUS5, HBEGF, HDAC3, HDAC5, HDAC6, HDAC9, HECTD3, HERPUD2, HEXB, HEY1, HHIPL1, HIPK2, HIPK3, HLA-B, HLA-E, HLF, HMG20A, HMMR, HNRNPA1, HNRNPA3, HNRNPC, HNRNPH1, HNRNPL, HNRNPM, HNRNPR, HPRT1, HPSE, HRK, HSBP1, HSD17B6, HSF1, HSF2BP, HSF4, HSP90B1, HSPA9, HSPB1, HSPD1, HSPG2, HUS1, IARS1, ID1, ID2, IDH1, IDH2, IDH3B, IER2, IFI30, IFIT2, IFITM3, IFNAR2, IFNGR2, IGF1R, IGF2BP3, IGF2R, IGFBP5, IK, IKBKE, IL10RB, IL16, IL1RAP, IL6R, INPP4B, INPP5A, INPP5F, IPO13, IPO5, IPPK, IRF1, IRF3, IRF4, IRX3, ISG20, ITGA6, ITGAV, ITGB1, ITGB5, ITGB6, ITPR3, IVNS1ABP, JAK1, JAZF1, JMJD6, JRKL, JUP, KANK2, KATNA1, KATNBL1, KATNIP, KCNA2, KCNH2, KCNJ10, KCTD11, KDELR1, KIAA0513, KIF1C, KIF2C, KIF3B, KIF5B, KIFC3, KIZ, KLF10, KLF11, KLF4, KLHL24, KLHL3, KMO, KMT2A, KPNA2, KREMEN1, KRT10, KSR1, LAMA1, LAMA3, LAPTM5, LARGE1, LASP1, LAT, LATS1, LATS2, LCAT, LDHA, LDLR, LDLRAD4, LEPR, LGALS1, LGALSL, LHFPL2, LHPP, LIFR, LIMK2, LIMS2, LMBR1, LMTK1, LONP1, LOXL2, LPCAT1, LRIG1, LRMDA, LRP11, LRP4, LRPPRC, LRRC8C, LSM3, LSM4, LYN, LYPD3, LZTS1, MAFF, MAGT1, MAML3, MAP2, MAP2K1, MAP2K2, MAP2K3, MAP2K5, MAP3K10, MAP3K2, MAP3K8, MAP4K1, MAP4K2, MAPK13, MAPK3, MAPK7, MAPK8, MAPKAP1, MAPKAPK3, MARK4, MAZ, MBTPS2, MCAT, MCCC2, MCM2, MCM3, MCM4, MCM5, MCM6, MCM7, MCM8, MDH1, MED1, MED13, MED17, MED24, MEF2A, MEIS1, MEST, MGAT5, MGLL, MGST1, MID1IP1, MIER2, MINDY2, MINDY3, MKNK2, MKRN1, MLYCD, MMP14, MMP16, MND1, MOCS1, MOSPD1, MPDZ, MPG, MPZL2, MRE11, MRPL27, MRPS11, MRPS12, MSH3, MSRA, MSTO1, MT1X, MT2A, MTCL2, MTERF1, MTF2, MTFR1L, MTHFD2L, MTHFS, MTM1, MTRFR, MXD1, MXD4, MXI1, MYBL1, MYC, MYH10, MYH9, MYLIP, MYNN, MYO1E, MYSM1, MZF1, N4BP2L1, NAA20, NAA40, NACC2, NAP1L1, NAP1L2, NAT10, NBL1, NBPF10, NCAPH, NCBP2, NCK1, NCK2, NCOR2, NCSTN, NDC1, NDUFA1, NDUFA9, NDUFB9, NDUFS3, NDUFS8, NDUFV2, NECAB3, NECAP1, NEDD1, NEK4, NEO1, NF1, NFIL3, NFKB1, NFKB2, NGLY1, NID1, NIP7, NIPAL3, NKX2-2, NME1, NMI, NOAZFP, NOD2, NOLC1, NOTCH3, NPM1, NPNT, NPTN, NQO1, NR1H3, NR2F2, NRP2, NRXN1, NSG1, NT5E, NT5M, NUDT15, NUFIP1, NUMA1, NUP205, NUP88, NUP93, OAF, OAZ1, ODR4, OGDHL, OIP5, OPN3, OPTN, ORC4, OSBPL10, OSMR, OTULIN, OXLD1, P2RX5, P2RY1, PADI2, PAFAH1B1, PALMD, PANX1, PAOX, PARD3, PARD6G, PARP1, PARVB, PBDC1, PBX1, PBX3, PCDH7, PCGF2, PCID2, PCLAF, PCNA, PCNX3, PCYT1B, PDCD10, PDCD2, PDCD4, PDE9A, PDGFA, PDIA3, PDK1, PDK3, PDLIM5, PDLIM7, PDRG1, PDS5B, PDXK, PEG10, PELI1, PELO, PFKP, PGAP6, PGM3, PHC1, PHF20L1, PHF21A, PHLDA2, PHLDA3, PICK1, PIGO, PIGU, PIK3AP1, PIK3CA, PIK3CB, PIK3CD, PIK3R1, PIK3R2, PIK3R3, PIP4K2A, PIP5K1A, PKD2, PLA2G12A, PLCB1, PLCB3, PLD1, PLEKHA1, PLEKHF2, PLEKHH2, PLK1, PLOD2, PLOD3, PLP2, PLPP3, PLSCR3, PMF1, PML, PMM2, PMP22, PMVK, POC1A, POLB, POLD1, POLD3, POLD4, POLE2, POLE3, POLR2A, POLR2C, POLR2F, POLR2G, POLR2H, POP1, PORCN, POSTN, POT1, PPAN, PPIF, PPIH, PPM1E, PPP1CC, PPP1R15A, PPP1R3C, PPP2CA, PPP2R1A, PPP2R1B, PPP2R2A, PPP3CC, PRAG1, PRAME, PRDX1, PRDX2, PRDX3, PRDX4, PRDX5, PRDX6, PRELID1, PRKAB1, PRKAR1B, PRKAR2B, PRKCZ, PRMT7, PROM1, PRPF19, PRR11, PRRC1, PRRX1, PRSS12, PSMA4, PSMB10, PSMB3, PSMB4, PSMB9, PSMC4, PSMC5, PSMD14, PSMD2, PSMD5, PSMD8, PSMD9, PSMF1, PSTPIP2, PTGES3, PTK2B, PTN, PTP4A3, PTPA, PTPMT1, PTPN4, PTPRF, PTS, PTTG1, PUF60, PXMP2, PXN, PYGL, QSOX1, RAB11B, RAB11FIP3, RAB38, RAB40C, RAC1, RACK1, RAD50, RAD51C, RAD52, RAF1, RAN, RANBP1, RAP2B, RAPGEFL1, RASA1, RB1, RBBP4, RBBP9, RBM25, RBM38, RCBTB2, RDM1, RECK, RECQL4, REL, RELT, RENBP, REPS2, RERE, RESF1, RFC1, RFC4, RFC5, RFK, RGS2, RGS3, RHEB, RHOG, RIOK1, RIPK1, RIPK2, RIT1, RNF24, RNFT1, RPF1, RPL10, RPL12, RPL15, RPL17, RPL18, RPL18A, RPL26, RPL26L1, RPL32, RPL37, RPL39, RPL41, RPL6, RPS11, RPS2, RPS24, RPS3, RPS6KA1, RPS6KA3, RPS6KA5, RPS6KL1, RRAGB, RRAS2, RRP1, RTL6, RTN2, RTN3, RTN4, RUNX1, RUNX2, RUVBL1, RXRA, RYBP, S100A1, S100A10, S100A4, SACS, SASH1, SBDS, SCAF11, SCARA3, SCCPDH, SCD5, SCFD2, SDAD1, SDC4, SDHAF2, SDHD, SEC13, SEC14L1, SEC22A, SEC23A, SEC24B, SEC31A, SEC62, SELENOS, SELL, SEMA3C, SEMA3D, SEMA4D, SEMA5A, SEMA6A, SEMA7A, SENP8, SEPHS2, SERPINB6, SERTAD1, SETD5, SF3A3, SF3B5, SFPQ, SFRP1, SFRP2, SH2B2, SHC2, SHE, SHMT1, SIN3A, SIPA1L1, SIPA1L2, SIRT2, SLAMF9, SLC12A2, SLC16A1, SLC16A6, SLC1A3, SLC20A1, SLC22A15, SLC23A2, SLC25A15, SLC25A27, SLC25A38, SLC27A1, SLC27A2, SLC38A2, SLC38A6, SLC39A10, SLC39A14, SLC39A6, SLC3A2, SLC40A1, SLC4A7, SLC5A3, SLC7A1, SLC7A8, SLC9D1, SLFN13, SMAD1, SMAD3, SMAD5, SMARCA2, SMARCAL1, SMARCD2, SMC1A, SMC2, SMG1, SMPD2, SMURF2, SMYD2, SMYD5, SND1, SNRK, SNRPA1, SNTB2, SNW1, SNX22, SNX24, SOCS2, SOD1, SOD2, SORBS1, SORD, SOS1, SOX1, SPEF2, SPG21, SPG7, SPINT1, SPOP, SPP1, SPRY2, SPTAN1, SPTSSA, SRD5A1, SRGAP3, SRGN, SRM, SRPK1, SRPK3, SRPX, SRRT, SSBP2, SSR1, ST18, ST3GAL3, ST7, STAG1, STAM2, STK17B, STK25, STK32B, STX3, STX5, STX6, STXBP1, SUPT4H1, SWAP70, SZT2, TAF1L, TAF5, TAF8, TAF9B, TAOK3, TAP1, TAPT1, TARBP1, TARDBP, TARS1, TAX1BP1, TBC1D1, TBC1D14, TBC1D9, TBCE, TCAF1, TCEA1, TDG, TENT5A, TERF2IP, TFDP1, TFIP11, TFPI2, TFRC, TGDS, TGFA, TGFB3, TGOLN2, THBS1, THBS2, THOC7, THOP1, TIMCC, TIMM10, TIMM23, TIMM8A, TK1, TLK2, TLN1, TLN2, TLR2, TLR3, TMEM131L, TMEM187, TMEM26, TMEM41B, TMEM50B, TMEM51, TMEM63A, TMF1, TMSB15A, TMSB4X, TMT1A, TMX4, TNFRSF10B, TNFSF10, TNFSF13B, TNK2, TNNI3, TNRC6B, TNRC6C, TOB2, TOLLIP, TOM1L2, TOMM34, TONSL, TOP1, TOP2A, TOR1AIP1, TP53, TP53I3, TPD52, TPM4, TPRKB, TPX2, TRAF3IP2, TRAF6, TRAM2, TRAPPC10, TRIAP1, TRIB3, TRIM14, TRIM25, TRIM28, TRIM44, TRIM45, TRIM7, TRNT1, TRPC4AP, TSC2, TSC22D1, TSC22D3, TSG101, TSGA10, TSPAN12, TSPAN9, TTF2, TUBA8, TUBB, TUBG1, TUFT1, TULP3, TUT4, TXN2, TXNDC5, TXNDC9, TXNRD1, TYRP1, UAP1, UBA7, UBAP2, UBB, UBE2C, UBE2D1, UBE2D4, UBE2E1, UBE2E3, UBE2N, UBE2T, UBE4B, UBR5, UBR7, UCK1, UCP2, UGDH, UGP2, UGT2B7, UHRF1, ULK2, UNC119, UNG, UPF3B, UPP1, UQCRB, UQCRC1, UQCRHL, URM1, UROD, UROS, USP10, USP22, USP25, USP32, USP33, USP6NL, UTP14A, UTP20, VAMP1, VAMP3, VASP, VCL, VCP, VDAC3, VEZF1, VLDLR, VPS13B, VPS28, VPS36, VRK1, VWF, WDR74, WEE1, WLS, WWP1, XBP1, XPC, XRCC4, YBX1, YBX2, YES1, YWHAH, ZBTB17, ZBTB2, ZBTB24, ZBTB39, ZBTB5, ZDHHC2, ZEB2, ZFP36L1, ZFYVE9, ZKSCAN3, ZMAT3, ZMIZ1, ZMYND11, ZNF114, ZNF140, ZNF281, ZNF345, ZNF45, ZNF609, ZNF667, ZNF688, ZNF697, ZNF721, ZNF880, ZNF93, ZPR1, ZXDA, ZYX, ZZZ3

Column: NIHMS882515-supplement-Supp_Table_4.xlsx-GSEA_Genesets_Analyzed-SLC16A3
Caption: to annotate differentially enriched biological pathways (Fig. 2b, c, Extended Data Fig. 4, and **Supplementary Table 4a–f**)
Genes (1327): A2M, AADAT, AASS, ABAT, ABCB6, ABHD14B, ABL1, ACACB, ACAT1, ACCS, ACSL1, ACSS3, ACTB, ACTG1, ACTR1A, ADCY7, ADCY9, ADD1, ADD3, ADM, ADNP, ADORA2A, ADORA2B, ADSS1, AFG2A, AGPAT1, AHNAK, AHSA1, AIFM2, AIMP1, AK4, AKAP12, AKAP7, AKIRIN2, ALDH1B1, ALDH6A1, ALDH7A1, ALDOA, ALG12, ALG2, ALOX15, AMBRA1, AMPD3, ANK3, ANKRD42, ANP32A, ANXA5, ANXA7, APEX1, APH1B, APLP2, APOBEC3G, APP, APPBP2, APTX, ARAP1, ARCN1, ARF6, ARGLU1, ARHGAP12, ARHGAP27, ARHGEF28, ARID5B, ARL13B, ARL4D, ARL8B, ARMCX2, ARPC1A, ARPC2, ARPP19, ARRB1, ARSJ, ASB1, ASNS, ATAD2, ATF1, ATF6, ATF7IP, ATG14, ATP13A3, ATP1A1, ATP5F1D, ATP5F1E, ATP5MC1, ATP6V0A1, ATP6V0A2, ATP7A, ATP9A, ATRAID, ATRX, ATXN2, AUH, AURKA, AURKB, B3GNT2, BAG1, BAG3, BAK1, BBC3, BCAR1, BCL11A, BCL2, BCL2L1, BCL6, BCLAF1, BCOR, BECN1, BEND7, BEST1, BID, BIRC5, BLM, BLVRB, BMI1, BMPR1A, BNIP1, BNIP2, BPGM, BRD7, BTBD3, BTG3, BTRC, BUB1, BUB1B, BUD31, C2CD5, C3orf38, C5, C6orf62, CA2, CA9, CADM1, CAMKK2, CAMKV, CANX, CAPN3, CARS1, CAT, CAV2, CAVIN1, CBL, CBLB, CCAR2, CCDC126, CCDC181, CCL18, CCN1, CCNA2, CCNB1, CCNB2, CCNDBP1, CCNE2, CCNG1, CCNG2, CCNL1, CCNL2, CCNT2, CCPG1, CCT6A, CD36, CD55, CD74, CD81, CDC23, CDC25B, CDC42, CDC5L, CDC6, CDC7, CDCA3, CDCA8, CDH13, CDH2, CDH3, CDK2, CDK2AP1, CDK4, CDK5RAP3, CDK6, CDK7, CDKN1B, CDKN2C, CDT1, CDYL, CEBPG, CELF1, CEMIP2, CENPA, CENPE, CENPW, CEP250, CEP57, CFL1, CFL2, CFLAR, CHAC1, CHAF1B, CHCHD5, CHKA, CHMP1A, CHMP2B, CHMP5, CHN1, CHRNA10, CHRNA5, CHST10, CHTF8, CIAPIN1, CISD1, CKMT2, CLCN4, CLCN6, CLMP, CLN3, CLTCL1, CNN2, CNTN1, CNTNAP1, COG3, COG7, COL18A1, COL24A1, COL27A1, COL6A2, COPE, COPRS, COPS5, COQ3, COX10, COX11, COX7A2, COX8A, CPSF3, CRABP2, CRAMP1, CRAT, CRB3, CRCP, CREBRF, CRIP2, CRLS1, CRYL1, CSF1, CSGALNACT1, CSNK1A1, CSNK1D, CSPG4, CSPG5, CSRP2, CSTF2, CSTF3, CTAG2, CTPS2, CTSB, CTSF, CTSH, CTSL, CTSV, CTU2, CUL3, CXADR, CXCR4, CYB561D2, CYB5A, CYB5B, CYFIP1, CYRIB, CYTH3, DAB2, DAD1, DAP, DAP3, DARS1, DAXX, DCBLD2, DCLRE1A, DCT, DCX, DDIT3, DDX1, DDX18, DDX3X, DDX46, DDX6, DEK, DENND5A, DFFA, DGKD, DHCR24, DHCR7, DHPS, DHRS7B, DHX57, DIPK2A, DISC1, DKC1, DKK3, DLG1, DLGAP5, DLST, DLX6, DNAJB1, DNAJC17, DNAJC2, DNASE2, DNER, DONSON, DPF3, DPM1, DPYSL3, DRAM1, DSCC1, DST, DTL, DTNA, DUSP16, DUSP22, DUSP6, DUSP7, DUT, DYNC1I1, DYNC1I2, DYNC2LI1, E2F1, E2F2, E2F3, EAF1, EAF2, EBNA1BP2, ECM1, EDNRB, EFNA1, EGR1, EGR2, EHF, EI24, EID1, EIF2AK1, EIF2B5, EIF2S3, EIF3A, EIF3K, EIF4A3, EIF4B, EIF4EBP1, ELF1, ELF2, ELFN1, ELK3, ELOF1, ELOVL4, ELOVL6, EMC6, EMG1, EMP1, ENO2, EPB41L2, EPHB2, EPHX1, EPRS1, EPS8, ERBB2, ERBB3, ERCC5, ERO1A, ERP44, ERRFI1, ETS1, ETS2, EXOC6B, EXOSC9, EZR, F3, F8A1, FABP6, FADS1, FAM110B, FAM171A1, FANCE, FARSA, FASN, FASTK, FBXO11, FBXO9, FCGR2A, FEN1, FERMT2, FEZ2, FGF13, FGF7, FGGY, FGL2, FHL1, FIP1L1, FLNA, FLVCR2, FNBP1L, FOS, FOSL2, FOXC1, FOXJ3, FOXRED1, FPGS, FPGT, FRK, FRMD4B, FRMD5, FRMD6, FRS3, FTL, FUCA1, FXYD5, FYN, FZD1, FZD2, FZD4, FZD5, FZD8, G6PD, GABARAPL1, GABPB2, GADD45B, GAL, GALNT1, GALNT10, GALNT7, GAS1, GAS7, GATD3, GATM, GDNF, GEM, GEMIN8, GET3, GFER, GFPT1, GGH, GINM1, GINS2, GJA1, GJB2, GLO1, GLRB, GLRX, GLTP, GMEB1, GMFB, GMPPA, GNAI2, GNAZ, GNG2, GNG7, GNPTG, GOLGA3, GOLGA4, GOPC, GOSR1, GPC1, GPM6B, GPX1, GPX3, GRB10, GRHPR, GRIA4, GRN, GRSF1, GSDME, GSN, GSTA4, GSTM3, GSTM4, GTF2A2, GTF2H1, GTF3C4, GUSB, GYPC, H2AC11, H2AC8, H2AZ2, H2BC11, H2BC17, H2BC21, H2BC9, H3C4, H4C2, H4C8, H4C9, HADH, HAS2, HBD, HCLS1, HDAC1, HDAC2, HDAC3, HDAC4, HEATR3, HEBP2, HELLS, HERPUD1, HGS, HIBCH, HIC2, HID1, HIF1A, HLA-B, HLA-C, HLA-DMB, HLA-DRA, HLA-F, HMGA1, HMGCR, HMGCS1, HMGN4, HMGN5, HMMR, HMOX1, HNRNPA3, HNRNPD, HNRNPH2, HNRNPR, HOXA10, HPCAL1, HPS1, HPS5, HSD17B4, HSD3B7, HSDL2, HSPA1A, HSPA9, HSPG2, HYOU1, ICAM2, ID1, IDE, IFI44, IFI6, IFIT1, IFIT2, IFNAR1, IFRD2, IGF1R, IKBIP, IKBKG, IL12RB2, IL17RA, IL6ST, IMMT, ING5, INHA, INPP1, INSR, INTS12, INTS6L, IPO5, IPO7, IQGAP1, IRAK4, IRF2, IRF7, IRS2, IRX3, ISG20, ITGA4, ITGAV, ITGB1, ITGB5, ITGBL1, ITPA, ITPKB, JAM3, JMJD1C, JRKL, JUND, JUP, KANK1, KAZN, KCNA2, KCNC4, KCNIP2, KCNK1, KCNN4, KDM5A, KHDRBS1, KIAA0319L, KIF11, KIF20A, KIF23, KIF4A, KIF4B, KIT, KITLG, KLC2, KLF3, KLF4, KLF5, KLF9, KLHL7, KLK6, KPNA2, KRAS, KREMEN2, KRT10, KY, KYAT1, LAMB1, LAMP2, LAP3, LASP1, LATS1, LATS2, LBR, LDLRAD4, LEMD2, LGALS3, LGR4, LHX6, LIG4, LIMK1, LIMK2, LIPA, LITAF, LMNB1, LMO7, LOXL2, LPAR2, LPP, LRAT, LRIG1, LRP6, LRRC42, LRRC58, LSM14B, LSM2, LSS, LTBP4, LUM, MACIR, MAD2L1, MAFF, MAGED2, MAMLD1, MAN2A2, MANBA, MAP1LC3A, MAP1LC3B, MAP2K1, MAP2K2, MAP2K3, MAP2K4, MAP3K1, MAP3K13, MAP3K3, MAP4, MAP4K2, MAP7D3, MAP9, MAPK10, MAPK7, MATN2, MAZ, MCF2L, MCM2, MDFI, MECOM, MED12, MED13, MED6, MEGF6, MELK, MET, METTL1, METTL22, MFSD2A, MID1, MKI67, MLH1, MLH3, MLST8, MMP15, MOB1A, MPC2, MPHOSPH6, MPI, MPP1, MPPED2, MRPL51, MRPS11, MRPS14, MRPS18B, MRPS21, MRPS22, MRPS28, MSANTD2, MSANTD3, MSH6, MSRB1, MSRB2, MSRB3, MT1A, MT1M, MT1X, MT2A, MT3, MTDH, MTFR2, MTOR, MTRR, MXD4, MYB, MYCBP, MYD88, MYH10, MYLK, MYO5C, MYO9B, NAGA, NAP1L3, NAP1L4, NARS1, NBN, NCBP1, NCDN, NCK1, NCK2, NCKIPSD, NCS1, NDRG1, NDUFA9, NDUFS1, NDUFS4, NDUFV1, NECAP2, NEK1, NEK2, NELFCD, NEO1, NET1, NEU1, NF2, NFATC4, NFE2L2, NFIL3, NFKBIA, NFKBIZ, NFYC, NHP2, NHSL1, NINJ1, NMD3, NME1, NME2, NME4, NMI, NNT, NOD2, NOTCH4, NOVA1, NPEPL1, NPNT, NPR2, NQO2, NR1H3, NRCAM, NRP2, NSD2, NSD3, NSDHL, NT5E, NT5M, NTHL1, NTN1, NUDT9, NUP35, NUP43, NUP62, NUP88, NXF1, OAS1, OAZ1, OCIAD2, ODC1, OFD1, OGDH, OGFOD1, OGT, OPRD1, ORC5, OSTM1, OXA1L, P2RX5, PAAF1, PAFAH1B3, PAK4, PANK3, PANX1, PARD6A, PARP12, PARP2, PARP3, PARP4, PATJ, PBK, PBRM1, PBX3, PCBP2, PCBP4, PCDH18, PCNA, PCYT1A, PDCD4, PDGFA, PDIA2, PDIA3, PDK3, PDLIM7, PDSS1, PEX11A, PEX26, PEX6, PFDN2, PGF, PGLS, PGS1, PHB1, PHYH, PHYKPL, PI4KA, PICALM, PIGM, PIK3C3, PIK3CA, PIK3CB, PIK3R1, PIK3R2, PJA2, PKD2, PKIA, PKM, PLA2G12A, PLAC1, PLAUR, PLCB1, PLCD1, PLCXD2, PLEC, PLEKHO1, PLK1, PLK3, PLPP3, PLXNA1, PLXNB2, PMAIP1, PMEPA1, PMP22, PNP, POLA2, POLD2, POLDIP2, POLR2B, POLR2D, POLR2H, POP4, POSTN, PPARD, PPIF, PPP1CA, PPP1R10, PPP1R14A, PPP1R8, PPP2R1A, PPP2R1B, PPP3CB, PPRC1, PPTC7, PRCC, PRDX3, PRDX6, PRICKLE1, PRKAR1A, PRKAR2B, PRKCA, PRKCD, PRKDC, PRKX, PRSS12, PRSS23, PSD3, PSEN1, PSMA2, PSMA5, PSMA6, PSMB10, PSMB4, PSMB9, PSMC1, PSMC5, PSMC6, PSMD10, PSMD11, PSMD14, PSMD3, PSMD4, PSMD6, PSMD7, PSMD8, PSMD9, PSMF1, PSRC1, PTDSS1, PTK2, PTK2B, PTPA, PTPN11, PTPN21, PTPRK, PURA, PXDN, PXMP2, PYCR1, PYGM, QPRT, RAB11FIP3, RAB3IP, RAB4A, RAB5A, RAB5B, RAB5C, RAB6A, RABGAP1, RABL2A, RAD23B, RAD50, RAD51, RAD52, RAD54L, RAF1, RAI14, RALB, RANBP1, RANBP2, RANGAP1, RAP2B, RAPGEF4, RASA1, RASSF1, RASSF2, RASSF8, RBBP6, RBBP7, RBM12, RBM14, RBM3, RBM4B, RBX1, RCAN1, RCC1, RCL1, RCOR1, RECQL5, REEP1, REPIN1, REPS2, RETSAT, RGL1, RHBDD2, RHOA, RHOB, RHOBTB3, RHOQ, RILP, RIOX2, RIPK2, RNF14, RNF149, RNF2, RNF215, RNF41, ROCK2, RPA1, RPAP3, RPL13A, RPL18A, RPL19, RPL26L1, RPL27, RPL29, RPL3, RPL36A, RPL39, RPL41, RPL8, RPS12, RPS23, RPS3, RPS3A, RPS6KA1, RPS6KA3, RPS6KB2, RPS9, RRAS, RRAS2, RRM1, RSF1, RSRP1, RSU1, RTCA, RTEL1, RTKN, RTL8C, RTN4, RUNX1, RUNX2, RXYLT1, S100A10, S100A11, S100A6, S100B, SAFB, SAR1B, SASH1, SBNO2, SCAMP3, SCD5, SCG5, SCIN, SCLY, SCP2, SDHA, SEC22B, SEC23B, SECISBP2L, SELENOP, SEMA5A, SERHL2, SERINC3, SERTAD1, SET, SGK1, SH2B1, SH2B3, SH3GL1, SHCBP1, SHMT1, SHMT2, SHROOM2, SHROOM4, SIAH1, SIK2, SIM2, SIN3B, SIRT1, SKP2, SLBP, SLC12A4, SLC1A4, SLC20A1, SLC22A23, SLC22A4, SLC23A2, SLC25A10, SLC25A13, SLC25A15, SLC25A33, SLC25A37, SLC27A2, SLC2A1, SLC31A2, SLC33A1, SLC35B2, SLC35E2B, SLC39A13, SLC66A2, SLC67A1, SLC7A11, SLC7A2, SLC7A8, SLC9A1, SLITRK5, SLK, SLPI, SLX4IP, SMAD3, SMAD4, SMAD5, SMAD9, SMAP2, SMARCB1, SMC4, SMG1, SMG6, SMIM15, SMNDC1, SMOX, SMPDL3A, SMTN, SNAPC4, SNRNP40, SNRNP70, SNRPC, SNRPD3, SNRPG, SNX21, SOCS2, SOCS4, SOD2, SORBS1, SORT1, SOS2, SP110, SPCS3, SPDL1, SPECC1L, SPG11, SPG21, SPHK1, SPIDR, SPRY1, SPTAN1, SPTBN1, SREBF1, SRGN, SRP54, SRPK2, SRRT, SRSF12, SRSF2, SRSF5, SSB, SSX1, ST3GAL1, ST3GAL6, ST6GAL1, ST7, STAG1, STAM, STARD10, STAT6, STC2, STEAP1, STEAP3, STK24, STK4, STRADB, STT3B, STX1A, STXBP6, SUB1, SUCLG2, SUMO1, SUPT5H, SURF1, SWAP70, SYNE1, SYNGR1, SYNPO, TAF6, TAF9, TAOK3, TARDBP, TBL1XR1, TCAF1, TCAF2, TCERG1, TCF7, TCF7L1, TCFL5, TCN2, TCOF1, TDRD3, TEAD1, TEAD2, TERF1, TFPI2, TGFA, TGFB3, TGS1, THAP3, THBS1, THBS4, THOC5, THUMPD3, TIA1, TIMELESS, TIMM44, TIMP2, TIMP3, TJAP1, TKT, TLE3, TMEFF1, TMEM101, TMEM176B, TMEM205, TMEM41A, TMEM45A, TMEM87B, TMEM98, TMSB4X, TNFAIP8, TNFRSF19, TNFRSF25, TNFSF10, TNIK, TNKS, TNPO2, TNS1, TOB2, TOM1, TONSL, TOP2A, TP53, TP53BP2, TPCN2, TPD52, TPD52L1, TPM1, TPM4, TPR, TRA2A, TRADD, TRAF1, TRAT1, TRIAP1, TRIB1, TRIL, TRIM2, TRIM21, TRIM22, TRIM23, TRIM27, TRIM37, TRIM38, TRIP13, TRMT61A, TRNAU1AP, TRPC1, TRPM2, TRPV3, TSC22D2, TSPAN5, TSPAN7, TTLL4, TTYH1, TUBA4A, TUBB, TUBB2B, TUBD1, TUBGCP4, TYMS, UBA3, UBA52, UBALD1, UBALD2, UBAP1, UBE2A, UBE2C, UBE2E1, UBE2G1, UBE2H, UBE2L3, UBE2M, UBE2S, UBE2Z, UBE4B, UBP1, UBXN11, UCK2, UGDH, UHRF1, UNC119, UPF1, UQCR10, UQCRB, UQCRC2, USP16, USP53, USP54, UVRAG, VAMP2, VAMP4, VAMP5, VCP, VIM, VIRMA, VOPP1, VWF, WARS1, WASHC4, WBP11, WDR12, WDR31, WDR45, WDR74, WFS1, WTAP, XBP1, XIAP, XK, XYLB, YEATS2, YES1, YKT6, YPEL2, YTHDF2, YWHAB, ZBED4, ZBTB17, ZBTB20, ZDHHC17, ZEB2, ZFX, ZGRF1, ZMYM1, ZNF138, ZNF155, ZNF277, ZNF345, ZNF37A, ZNF395, ZNF468, ZNF567, ZNF593, ZNF71, ZNF85, ZNF875, ZWILCH, ZWINT

Column: NIHMS882515-supplement-Supp_Table_4.xlsx-GSEA_Genesets_Analyzed-MRPL18
Caption: to annotate differentially enriched biological pathways (Fig. 2b, c, Extended Data Fig. 4, and **Supplementary Table 4a–f**)
Genes (1310): AADAT, AASDHPPT, ABCA7, ABCF1, ABHD2, ABTB2, ACAA1, ACAA2, ACAT2, ACKR3, ACLY, ACO1, ACOX1, ACSL1, ACSL3, ACSS1, ACTN1, ADAM10, ADAMTS4, ADAMTS8, ADCY3, ADCY6, ADCY7, ADCY9, ADH5, ADK, ADORA2A, AEBP1, AEN, AFAP1L1, AFG3L2, AGGF1, AGO4, AHCY, AKAP12, AKR7A2, AKT1, ALCAM, ALDH3A2, ALDH7A1, ALG11, AMD1, AMFR, ANAPC4, ANGPT1, ANGPTL2, ANKMY2, ANKRD33B, ANXA11, ANXA2, ANXA5, AOPEP, AP1B1, AP2B1, APBB1, APOBEC3F, APOC1, APOE, APP, APRT, ARAP1, ARHGAP21, ARHGAP45, ARHGAP5, ARHGDIA, ARHGEF10, ARHGEF17, ARHGEF18, ARHGEF2, ARID5B, ARL1, ARL15, ARL2, ARL4D, ARL8A, ARSB, ARSG, ARSK, ASAP1, ASB2, ASPM, ASRGL1, ATF3, ATM, ATP1A1, ATP1B1, ATP2B1, ATP2B4, ATP5F1D, ATP5ME, ATP6V0A2, ATP6V1E1, ATP6V1F, ATP6V1H, ATP7A, ATR, ATXN2, AVEN, B3GNT7, B4GALT4, B9D1, BAALC, BAD, BAG1, BAG2, BAG4, BAIAP3, BCAR1, BCAS1, BCAS4, BCKDK, BCL2, BCL2L1, BCOR, BCR, BIK, BIRC5, BIRC6, BMP6, BMPR1B, BNIP2, BNIP3, BOLA1, BOP1, BPTF, BRAF, BRCA2, BRF2, BRSK2, BSCL2, BTF3, BTG2, BTN3A2, BUB1B, BZW2, C10orf88, C11orf96, C1orf54, C2, C20orf96, C22orf23, C5, CA12, CAB39L, CAD, CALR, CAMKK2, CAND2, CANX, CAP1, CAPN1, CAPNS1, CAPRIN1, CASP10, CASP2, CASP8, CASP9, CAT, CAV2, CBLB, CCDC6, CCDC88A, CCDC91, CCL18, CCN2, CCNB2, CCND1, CCNE2, CCNT1, CCNT2, CCNYL1, CCT4, CD200, CD2AP, CD2BP2, CD72, CD81, CD9, CDC25A, CDC25B, CDC27, CDC42, CDC42BPG, CDC42SE1, CDC6, CDCA5, CDCA8, CDH13, CDH3, CDK1, CDK2AP1, CDK7, CDKN2A, CDKN2B, CDON, CEBPB, CEBPZ, CENPE, CENPF, CENPV, CENPW, CEP152, CEP43, CEP76, CEP85, CETN3, CGREF1, CHAF1A, CHCHD4, CHEK2, CHIC1, CHMP4B, CHMP7, CHPF2, CHRM1, CHRNA5, CHRNB1, CHST7, CIAO1, CIAO3, CIRBP, CISH, CITED1, CKAP4, CKAP5, CKB, CKMT2, CLASP1, CLCN5, CLDN12, CLDN15, CLMB, CLN3, CLPP, CMAS, CMBL, CMTM3, COBLL1, COL16A1, COL2A1, COL3A1, COL4A5, COL5A2, COL9A1, COPRS, COQ4, CORO1B, CORO1C, CORO7, COX11, COX6A1, COX7A2L, COX7B, COX8A, CPNE2, CRBN, CREB1, CRIP1, CRKL, CRYBB2, CSAD, CSDE1, CSF1, CSK, CSNK1A1, CST3, CSTF2T, CTBP1, CTBS, CTDNEP1, CTH, CTPS1, CTSB, CTSL, CTU2, CUL1, CX3CL1, CXCR4, CYB561D2, CYBB, CYBRD1, CYC1, CYCS, CYFIP2, CYP51A1, CYTH1, DACT1, DBI, DBNL, DBT, DCAF6, DCAF7, DCBLD2, DCPS, DCT, DDIT3, DDX39A, DEGS1, DENND3, DENND4C, DGKI, DHFR, DHRS13, DHRS2, DHX16, DICER1, DLG1, DLGAP5, DMPK, DNAJA1, DNAJC1, DNAL1, DNASE2, DNER, DNM3, DNMT3B, DOCK1, DOCK11, DOCK4, DPM2, DR1, DRG1, DSN1, DST, DTX3L, DTX4, DUSP1, DUSP15, DUSP16, DUSP26, DUSP5, DUSP6, DUSP7, DYM, DYNLRB1, DYRK1A, DYRK3, E2F1, E2F6, E2F8, ECHDC2, ECI2, ECT2, EDEM1, EDIL3, EFNA4, EFS, EGLN3, EHBP1, EIF2AK2, EIF2AK3, EIF2B2, EIF2S2, EIF3B, EIF3D, EIF3I, EIF3J, EIF4B, EIF4E, EIF4E2, ELAC2, ELAPOR2, ELAVL4, ELF2, ELK1, ELMO3, ENDOG, ENO2, ENPP1, ENPP5, ENSA, ENTREP1, EPB41L2, EPC1, EPHA2, EPOP, ERBB2, ERF, ERI1, ERN1, ERRFI1, EVI2A, EXOSC4, EXPH5, EXT1, EXT2, EXTL2, EZH2, FADS1, FAM161A, FAM169A, FAM32A, FAM53C, FANCC, FANCG, FANCI, FASTK, FAT1, FBN1, FBXL20, FBXO16, FBXO22, FBXO5, FDX1, FEN1, FGD6, FGF2, FGFR3, FHL3, FKBP5, FLNA, FLNB, FLOT2, FMO5, FOXO1, FPGS, FRAT2, FREM1, FRYL, FST, FUT8, FXYD5, FYB1, FZR1, G3BP1, GAB2, GAD1, GADD45B, GALNT7, GAPDH, GAS2, GBP2, GCH1, GCN1, GDAP1, GINS1, GINS3, GJA1, GLDC, GLG1, GLIPR2, GLRX, GLT8D1, GM2A, GMEB2, GMPR, GMPS, GNAI3, GNAS, GNB1, GNB4, GNE, GOLGA3, GOLT1B, GPBP1L1, GPC6, GPD2, GPR75, GPRC5B, GPX1, GPX3, GRAMD2A, GRIA3, GRWD1, GSAP, GSK3B, GSN, GSS, GSTM1, GTF2A2, GXYLT2, H1-0, H1-10, H2AC16, H2AC6, H2BC5, H4C2, H4C5, H4C8, HACD3, HADHA, HAPLN1, HAS3, HAT1, HBE1, HBP1, HCFC1, HDAC1, HDAC11, HDAC2, HDAC9, HEG1, HERC1, HEY1, HGS, HIGD1A, HLA-DMA, HLA-E, HLA-F, HLCS, HMGA1, HMGB1, HMGCS1, HNRNPA0, HNRNPH2, HNRNPK, HNRNPU, HOXA10, HOXA13, HPRT1, HRK, HS6ST1, HSBP1, HSD17B1, HSD17B4, HSPA2, HSPA4, HSPA6, HSPE1, HTATSF1, HTRA1, HVCN1, IARS1, ICAM3, ID2, IDE, IFI16, IFI44, IFI6, IFIT2, IFITM3, IFNAR2, IFNGR2, IFT57, IGBP1, IGFBP7, IK, IL11RA, IL13RA1, IL23A, IL4R, IL6R, IL6ST, IL7R, IMPA1, IMPDH2, INPP4B, INPPL1, INSIG1, INSIG2, INTS12, IQCB1, IRF1, IRF7, IRS2, ISCA1, ISCU, ITCH, ITGA6, ITGB8, ITPKA, ITSN2, JADE1, JAG1, JAK1, JAZF1, JPH1, JUN, JUNB, JUND, KCNH2, KCTD15, KDM7A, KGD4, KHDRBS3, KIF20B, KIF21A, KIF2C, KIF4A, KITLG, KLC1, KLF11, KLF13, KLF4, KLF5, KLHDC2, KLHL6, KLRG1, KMT2E, KNTC1, KPNA2, KREMEN2, LAMA4, LAMB2, LAPTM4A, LAPTM4B, LAPTM5, LARGE1, LARGE2, LAT, LATS2, LBR, LDB1, LDHB, LDHD, LDLR, LGALS3, LGALS8, LIF, LIMD2, LIME1, LIMK2, LMAN1, LMNB1, LOX, LPAR2, LPAR4, LPCAT1, LPCAT2, LPIN2, LPP, LRPAP1, LRRC4, LRRC49, LRRFIP1, LRRK2, LSM3, LST1, LZTR1, LZTS1, MAGEA1, MAL, MALT1, MAML1, MAN1A2, MAP1LC3B, MAP1S, MAP2, MAP2K2, MAP2K6, MAP2K7, MAP3K11, MAP3K12, MAP3K13, MAP3K7, MAP4, MAPK1, MAPK12, MAPK13, MAPK14, MAPKBP1, MAPT, MAST2, MASTL, MAT2B, MB21D2, MBOAT7, MCAT, MCCC2, MCM2, MCM3, MCM7, MDFI, MDK, MDM2, MED1, MED14, MED16, MED25, MEF2A, MEF2C, MEN1, MET, METAP1, METRNL, MFSD11, MGP, MGST2, MICAL2, MIGA2, MITF, MKNK2, MLST8, MMD, MMP14, MMP17, MOGS, MPZL1, MRPL17, MRPL23, MRPL52, MRPL9, MRPS16, MRPS24, MSI2, MT1E, MT1F, MT1X, MT2A, MTA1, MTHFD1, MTHFD2, MTIF2, MTM1, MTRF1, MTRR, MVK, MX1, MXD1, MXRA8, MYC, MYCL, MYH10, MYLIP, MYLK, MYO16, MYO1E, MYOM1, N4BP2L2, NAA50, NAP1L1, NAP1L2, NASP, NCK1, NDC80, NDN, NDRG1, NDUFA3, NDUFA6, NDUFAF2, NDUFC1, NDUFS4, NDUFV2, NECTIN2, NEDD9, NEO1, NEU1, NF1, NF2, NFIL3, NFKB1, NFKB2, NFKBIB, NFKBIE, NFS1, NHERF1, NHSL1, NIPSNAP1, NLE1, NME4, NNT, NOD1, NOL11, NOL12, NOLC1, NOTCH1, NPM1, NPR3, NPRL2, NPRL3, NR3C1, NR4A3, NT5C, NTS, NUAK1, NUBP1, NUCB1, NUDC, NUDT21, NUDT7, NUMB, NUP205, NUP58, NUP62, NUPR1, NUSAP1, OAS3, OBSL1, OCRL, OFD1, OGFOD2, OLA1, ORC1, OTUD6B, P2RX4, P2RX5, PAK1, PAK1IP1, PALLD, PAPLN, PAPOLA, PARG, PARL, PARP1, PARP12, PCBP1, PCF11, PCK2, PCLO, PCMT1, PCTP, PCYT1A, PDGFA, PDHA1, PDHB, PDIA2, PDIA4, PDIA5, PDPK1, PDS5B, PDZRN3, PEX3, PEX6, PFKL, PGM1, PHB2, PHF3, PHLDA1, PHLDA3, PI4K2A, PICK1, PIGQ, PIGW, PIK3C2A, PIK3CA, PIK3CB, PIK3CD, PIK3R1, PIK3R2, PKNOX2, PLA2G4A, PLAG1, PLCB1, PLCG1, PLD1, PLEKHA4, PLEKHF1, PLEKHG4, PLEKHG5, PLK1, PLK2, PLP1, PLPP6, PLTP, PMM1, PNCK, PNISR, PNPO, POLD1, POLE, POLR2A, POLR2E, POLR2I, POLR3H, POM121, PON2, POP7, PPA2, PPARD, PPDPF, PPFIA4, PPIC, PPIL6, PPP1R10, PPP1R14B, PPP1R14C, PPP1R15A, PPP2CA, PPP2R2C, PPP2R5A, PPP3CA, PPP3CB, PPP6C, PPT2, PRC1, PRCP, PREX1, PRKACA, PRKACB, PRKAR2A, PRKAR2B, PRKCA, PRKCD, PRKCI, PRMT1, PRPF8, PRPS2, PRR3, PRSS23, PRUNE2, PSEN1, PSMA3, PSMA4, PSMA6, PSMB5, PSMC2, PSMC3, PSMC6, PSMD1, PSMD10, PSMD11, PSMD3, PSMD4, PSMD6, PSMD8, PSMF1, PTDSS1, PTGES3, PTK7, PTMS, PTPN4, PTPRG, PTPRO, PTPRS, PTPRZ1, PVR, PWP1, QSOX1, RAB10, RAB11A, RAB20, RAB27A, RAB5C, RABGGTA, RAC1, RACGAP1, RACK1, RAD21, RAD51, RAD51AP1, RAD51D, RAD52, RALA, RALY, RAN, RANBP1, RANBP2, RAP1GAP2, RAPH1, RARA, RASD1, RASGRP1, RBBP4, RBFOX1, RBM10, RBM18, RBM3, RBM34, RBM39, RBMS1, RBP1, RCAN1, RCC1, RDH5, RDX, REC8, RELA, RELB, RER1, RETREG3, REV1, RFLNB, RGL1, RGMB, RHOQ, RILP, RIMOC1, RIN3, RIPK1, RLF, RNASE4, RNF123, RNF139, RNF19A, RNF24, RNF4, RNPEPL1, RNPS1, RO60, ROCK2, ROGDI, ROPN1B, ROR1, RPA2, RPAIN, RPL10, RPL11, RPL18, RPL19, RPL26, RPL3, RPL30, RPL34, RPL36A, RPL39, RPLP0, RPLP1, RPS13, RPS2, RPS24, RPS27A, RPS3A, RPS4X, RPS5, RPS6KA5, RPS6KB2, RPS7, RPTOR, RRAGD, RRM1, RRP8, RRP9, RSF1, RUNX2, S100A10, S100A11, S100A13, S100B, SAP18, SAP30, SAT1, SCAP, SCHIP1, SEC14L1, SEC22B, SEC23A, SEC62, SEL1L3, SELENOT, SEMA3B, SERHL2, SERINC3, SERPINH1, SETD5, SF1, SFPQ, SFRP2, SFXN3, SGCD, SGK1, SGSH, SH3BGRL2, SHC1, SHOX2, SHROOM2, SIAH2, SIGMAR1, SIKE1, SIPA1L1, SKA1, SKAP2, SLBP, SLC12A2, SLC16A1, SLC1A4, SLC1A5, SLC20A1, SLC22A23, SLC25A10, SLC25A11, SLC25A3, SLC25A36, SLC27A5, SLC2A1, SLC2A4, SLC30A1, SLC35B3, SLC37A4, SLC38A2, SLC39A8, SLC40A1, SLC46A3, SLC6A9, SLFN13, SMAD1, SMAD3, SMARCA1, SMC1A, SMC4, SMC5, SMDT1, SMG5, SMIM14, SMNDC1, SMPDL3A, SMPDL3B, SMS, SMURF2, SNAP29, SNN, SNRPB, SNRPB2, SNRPD2, SNRPD3, SNRPF, SNRPG, SNTB1, SNTB2, SNW1, SOCS6, SOD1, SOD2, SORL1, SOS1, SP1, SPAG9, SPATA7, SPG21, SPHK1, SPP1, SPTAN1, SPTBN2, SQSTM1, SRC, SREK1IP1, SRGN, SRPK2, SRSF2, SRSF3, ST13, ST3GAL5, ST6GAL1, ST6GALNAC5, ST7, STAT6, STC1, STC2, STING1, STK17A, STMN1, STOML1, STS, STT3A, STX18, STX6, STX7, SUCLG1, SUZ12, SWAP70, SYNCRIP, SYT11, SYTL4, TACC2, TAF1, TAF11, TAF3, TAF7, TAF8, TANK, TAOK2, TARDBP, TASOR, TCF20, TCF7L1, TCF7L2, TCHP, TEAD1, TECR, TFAP2A, TFAP4, TFCP2L1, TFDP1, TFPI2, TFR2, TFRC, TGFA, TGFB1I1, TGFBR3, TGIF1, THADA, THOC7, THRAP3, TIAM1, TIMM10, TIMM17A, TIMM8B, TIMP2, TIMP4, TIPIN, TK1, TLE3, TLE5, TM9SF3, TMCC1, TMED3, TMEFF1, TMEM106B, TMEM14C, TMEM259, TMEM43, TMEM45A, TMOD1, TMSB10, TNC, TNFAIP3, TNFAIP6, TNFRSF19, TNFSF13B, TNFSF9, TNNI3, TNPO1, TNPO3, TNRC6A, TOB1, TOMM22, TP53, TP73, TPD52L1, TPD52L2, TPM4, TPX2, TRA2B, TRAPPC3, TRIAP1, TRIM21, TRIM37, TRIM9, TRIP13, TRMT5, TRNT1, TRPC1, TSC22D4, TSFM, TSG101, TSPAN4, TTC13, TTC39B, TTF2, TTL, TUBA1B, TUBGCP6, TUFT1, TWF1, TXNIP, TXNRD2, UBA7, UBAP2L, UBC, UBE2C, UBE2G2, UBE2J1, UBE2L3, UBE2N, UBQLN1, UBXN2A, UCK2, UCP2, UGCG, UGT8, UHMK1, UIMC1, UNC119, UNG, UPF2, UQCRB, UQCRFS1, USP2, USP30, UTP18, UVRAG, VAMP1, VAPB, VAX2, VCP, VDAC2, VPS28, VPS33B, VPS50, VRK1, VWA5A, WASF3, WDFY1, WDHD1, WDR4, WDR46, WWTR1, XBP1, XPO7, XPOT, XRCC6, XRN1, YBX2, YBX3, YRDC, YWHAB, YWHAZ, ZBTB18, ZBTB35, ZBTB38, ZBTB43, ZDHHC11, ZDHHC17, ZDHHC23, ZEB1, ZFAND1, ZFYVE28, ZHX2, ZMYM2, ZMYND8, ZNF136, ZNF24, ZNF292, ZNF345, ZNF347, ZNF350, ZNF383, ZNF44, ZNF675, ZNF844, ZSWIM8
